Paper: PMC1764475
Source: Rummagene, which extracts columns of genes from supplementary tables. Genes are given as human symbols even where the study used another organism, and not in the table's order.

Column: 1471-2105-7-S5-S19.nxml--Unnamed_0
Caption: PPIs in each database. We left out PDZBase because of its small size. Table **3**  Comparison of annotations of PPIs common to literature-derived curated PPI databasesNFKB3TRADDFASPEX3CDKN1APEX5
Genes (16): HDAC1 RPS27 PABPC1 ACTC1 HSPA8 YWHAB CASP3 GAPDH SKP1 RELA PDZK1 CDK2 TNFRSF1A TBP VDAC1 THRB

Column: 1471-2105-7-S5-S19.nxml--Interacting_Proteins
Caption: PPIs in each database. We left out PDZBase because of its small size. Table **3**  Comparison of annotations of PPIs common to literature-derived curated PPI databasesNFKB3TRADDFASPEX3CDKN1APEX5
Genes (6): CDK2 PEX12 PEX19 NFKB1 TNFRSF1A FADD

Column: 1471-2105-7-S5-S19.nxml--HPRD
Caption: PPIs in each database. We left out PDZBase because of its small size. Table **3**  Comparison of annotations of PPIs common to literature-derived curated PPI databasesNFKB3TRADDFASPEX3CDKN1APEX5
Genes (6): CDKN1A PEX5 PEX3 TRADD FAS RELA
